Paper: PMC7098445
Source: Rummagene, which extracts columns of genes from supplementary tables. Genes are given as human symbols even where the study used another organism, and not in the table's order.

Column: hyp-75-1034-s002.docx-0-Gene
Genes (6): CTNNB1 CLCN2 CACNA1D ATP1A1 ATP2B3 KCNJ5
